Paper: PMC6298226
Source: Rummagene, which extracts columns of genes from supplementary tables. Genes are given as human symbols even where the study used another organism, and not in the table's order.

Column: v1.xml-TABLE_3-Refseq_gene
Genes (5): TIMMDC1, COTL1, KLC1, MMP24OS, HOXB3
